Paper: PMC4132716
Source: Rummagene, which extracts columns of genes from supplementary tables. Genes are given as human symbols even where the study used another organism, and not in the table's order.

Column: supp_gku590_nar-01139-v-2014-File008.docx-3-Unnamed_0
Caption: SUPPLEMENTARY DATA
Genes (23): NSMCE2, CALB1, TP53TG3B, LRBA, SQLE, CD247, CDX2, AKT3, DUSP22, CLIC6, LRATD2, MYC, EYA1, RUNX1, CREG1, POU2F1, TP53TG3C, PDX1, SDCCAG8, TRIB1, WASHC5, ZNF572, RILPL1

Column: supp_gku590_nar-01139-v-2014-File009.xlsx-GLC2-Unnamed_2
Caption: SUPPLEMENTARY DATA
Genes (9): BRI3, C3, C9, C2, C7, C12orf57, C4A, C6, C5

Column: supp_gku590_nar-01139-v-2014-File009.xlsx-COLO320DM-Unnamed_2; supp_gku590_nar-01139-v-2014-File009.xlsx-COLO320HSR-Unnamed_2
Caption: SUPPLEMENTARY DATA
Genes (13): RLN2, F5, F12, F10, ATP5PF, F11, F3, PRB3, F9, BAG6, F8, F2, HMX1
